Source: Rummagene, which extracts columns of genes from supplementary tables. Genes are given as human symbols even where the study used another organism, and not in the table's order.

Genes (11): ATP5PF, F10, F11, F12, F2, F3, F5, F7, F8, F9, TNFRSF11A
Column: 41598_2024_Article_55040.nxml-Table_6-Unnamed_0; 41598_2024_Article_55040.nxml-Table_7-Unnamed_0; 41598_2024_Article_55040.nxml-Table_8-Unnamed_0

Genes (9): C12orf57, C2, C3, C4A, C5, C6, C7, C9, TNFRSF11A
Column: 41598_2024_Article_55040.nxml-Table_9-Unnamed_0

Genes (8): C12orf57, C2, C3, C4A, C5, C6, C7, C9
Column: 41598_2024_Article_55040.nxml-Table_11-Unnamed_0

Paper: PMC10897155
